Paper: PMC4745719
Source: Rummagene, which extracts columns of genes from supplementary tables. Genes are given as human symbols even where the study used another organism, and not in the table's order.

Column: oncotarget-06-29178.nxml--Function
Caption: of several transcripts coding for proteins involved in angiogenesis, inflammation and ECM synthesis/remodeling (Table **2**)  Comparative quantitative PCR analysis of young and senescent HPMCs with regard to expression of genes that may be involved in cancer progressionangiogenesisCXCL1CXCL8FGF2VEGFinflammationCXCL5IL-6ICAM-1synthesis and remodeling of ECMcollagen IXCTGFfibronectinMMP-3MMP-12PAI-1TGF-αTGF-β1TIMP-1TSP-1u-PAvitronectin
Genes (16): CCN2 CXCL1 CXCL5 CXCL8 FGF2 FN1 ICAM1 IL6 MMP12 MMP3 PLAU SERPINE1 THBS1 TIMP1 VEGFA VTN
